Paper: PMC6055930
Source: Rummagene, which extracts columns of genes from supplementary tables. Genes are given as human symbols even where the study used another organism, and not in the table's order.

Column: v1.xml-Table_21_1-Assoc_genes
Genes (6): ZNF713, AFF3, DIP2B, FRA10AC1, TMEM185A, CBL

Column: v1.xml-Table_21_2-Assoc_genes
Genes (18): PAPPA, GRID2, CTNNA3, FHIT, MYC, SMAD5, RORA, LRP1B, GAD1, DCC, NBEA, DPYD, CNTNAP2, PRKN, DAB1, C10orf90, MYCN, DOK6
